Source: Rummagene, which extracts columns of genes from supplementary tables. Genes are given as human symbols even where the study used another organism, and not in the table's order.

Genes (57): ABL1 AKT1 ATR AURKB BMX BRAF CDC7 CDK1 CDK2 CDK4 CDK7 CDKL2 CHEK1 CHEK2 CSF1R DDR1 EGFR EIF2AK3 ERBB2 ERBB3 ERN1 GAK GSK3B IGF1R IKBKB IKBKE KDR LCK LRRK2 MAP3K5 MAPK1 MAPK14 MAPK7 MAPK8 MAPKAPK2 NTRK1 PAK1 PDGFRB PDK1 PIK3CB PIK3CD PLK1 PRKCQ RAF1 RET RHO RIPK1 RIPK2 RIPK3 RPS6KA3 RPS6KA5 SIK1 SYK TEK TGFBR1 TNNI3K ZHX2
Column: 41589_2023_1459_MOESM2_ESM.xlsx-Tool_compounds-Designated_Target

Genes (576): AAK1 AARS1 ABCB6 ABCB7 ABCD3 ABCE1 ABCF1 ABCF2 ABL1 ABL2 ACAD10 ACAD11 ACAD8 ACADVL ACLY ACOX1 ACOX3 ACP1 ACSL3 ACVR1 ACVR1B ACVR2B ACVRL1 ADCK1 ADCK5 ADD2 ADK ADSL AFF1 AFF4 AGK AGPS AIFM1 AIFM2 AIP AK2 AKAP9 AKT1 AKT2 AKT3 ALDOA ALK ANKRD54 AP1B1 AP1G1 AP2A1 AP2A2 AP2B1 AP2M1 APRT ARAF ATM ATR AURKA AURKB AXL AZI2 BCR BMP2K BMPR1A BMPR1B BMPR2 BRAF BRAT1 BRD4 BTK BUB1 BUB1B BUB3 C2CD5 CAB39 CABLES1 CABLES2 CALR CAMK1G CAMK2B CAMK2D CAMK2G CAMK4 CAMKK2 CAPNS1 CAPZA1 CARS1 CCAR2 CCDC47 CCNA2 CCNB1 CCNB2 CCNE1 CCNE2 CCNH CCNI CCNK CCNT1 CCNT2 CDC23 CDC42 CDC42BPA CDC42BPB CDC42BPG CDC5L CDC7 CDK1 CDK10 CDK12 CDK13 CDK16 CDK17 CDK18 CDK2 CDK3 CDK4 CDK5 CDK6 CDK7 CDK9 CDKL5 CHD4 CHEK1 CHEK2 CILK1 CIT CKAP5 CKS1B CKS2 CLK1 CLK2 CLK3 CLK4 CMPK1 CNOT2 COG1 COQ8A COX5A CSE1L CSK CSNK1A1 CSNK1D CSNK1E CSNK1G1 CSNK1G2 CSNK1G3 CSNK2A1 CSNK2A2 CSNK2A3 CSNK2B CTTN CYC1 DAPK3 DCAF7 DCK DCTPP1 DDB1 DDR1 DDR2 DDX1 DDX19A DDX31 DDX3X DDX42 DDX6 DHCR24 DHX30 DKC1 DMPK DNAJA1 DNAJA2 DNAJB11 DNAJC3 DNAJC9 DYNC1LI1 DYNLL1 DYNLL2 DYRK1A DYRK1B ECH1 ECI2 EFS EGFR EIF2AK1 EIF2B1 EIF3J EIF5B EPHA1 EPHA2 EPHA4 EPHA5 EPHA7 EPHB1 EPHB2 EPHB3 EPHB4 EPHB6 ERBB3 ERBB4 ERCC2 ERLIN2 ERN1 ERN2 ETFB EWSR1 EXOC4 FADS2 FAH FAM222B FANCD2 FANCI FARSB FDPS FECH FER FES FGF2 FGFR1 FGR FIBP FLNB FLT3 FLT4 FN3K FN3KRP FRK FYN GAK GALK1 GAPVD1 GEMIN4 GFPT1 GLO1 GNAI2 GRAMD1A GRB2 GRK2 GRK6 GSK3A GSK3B GSKIP GSPT2 GSTP1 GTPBP4 HCK HINT1 HMOX2 HSP90AA1 HSP90B1 HSPE1 HYCC1 HYCC2 IARS1 IARS2 IGF1R IGF2BP3 IKBKE ILK IMPDH2 INA INCENP INPPL1 INSR IPO4 IPO7 IRAK1 IRAK3 IRAK4 JAK1 JAK2 KIT LAGE3 LASP1 LATS1 LCK LIMK1 LIMK2 LMAN1 LYN MAP2K1 MAP2K2 MAP2K3 MAP2K4 MAP2K5 MAP2K6 MAP3K1 MAP3K11 MAP3K12 MAP3K2 MAP3K20 MAP3K3 MAP3K4 MAP3K5 MAP3K6 MAP4K1 MAP4K2 MAP4K3 MAP4K4 MAP4K5 MAPK1 MAPK10 MAPK11 MAPK14 MAPK15 MAPK3 MAPK6 MAPK7 MAPK8 MAPK9 MAPKAPK2 MAPKAPK3 MAPKAPK5 MARK2 MARK3 MARK4 MAT2A MCM4 MCM5 MDH1 MDH2 MDN1 MED23 MELK MERTK MET MFAP1 MINK1 MLLT1 MLST8 MNAT1 MST1R MTHFD1 MTOR MTREX MYH10 MYLK MYLK3 NASP NAT10 NDUFA13 NEK1 NEK2 NEK3 NEK7 NEK9 NLK NME2 NNT NPM1 NQO1 NQO2 NRK NTRK1 NUAK1 NUAK2 NUCLEOLIN OLA1 OPA1 OSBPL3 OSBPL8 OSGEP PAG1 PAICS PAK2 PAK4 PAK6 PASK PBK PCBP2 PCYT1A PDCD10 PDCD11 PDGFRB PDXK PEBP1 PFKP PGD PGK1 PGRMC1 PHKA1 PHKA2 PHKG2 PI4KA PI4KB PIGT PIK3C2A PIK3C2B PIK3C3 PIK3CA PIK3CB PIK3CD PIK3CG PIK3R1 PIK3R2 PIK3R3 PIK3R4 PIKFYVE PIM1 PIM2 PIM3 PIP4K2A PIP4K2B PIP4K2C PKM PKMYT1 PKN1 PKN2 PKN3 PLK1 PLK4 PPP1CA PPP2R2A PRKAA1 PRKAA2 PRKAB1 PRKAB2 PRKACA PRKACB PRKACG PRKAG1 PRKAG2 PRKAR2A PRKCA PRKCB PRKCD PRKCE PRKCH PRKCI PRKCQ PRKCZ PRKD1 PRKD2 PRKD3 PRKDC PRKG1 PRKX PSMC3 PSMC4 PSMD3 PSMD6 PSMD7 PTCD3 PTK2 PTK2B PTK6 PTMA PTPN1 PXN PYCR1 PYGL RAB10 RAB14 RAB27A RAB5C RAB6A RABL3 RAC1 RACK1 RAF1 RAN RANGAP1 RASSF2 RASSF3 RASSF5 RET RIOK2 RIPK2 RIPK3 ROCK1 ROCK2 RPS6KA1 RPS6KA3 RPS6KA4 RPS6KA5 RPS6KA6 RPS6KB1 S100A6 S100A8 SACK1A SACK1B SAE1 SARNP SAV1 SBK1 SEPTIN9 SGTA SIK2 SIK3 SLC25A11 SLC25A5 SLC25A6 SLC2A1 SLK SMARCC1 SMARCE1 SMC1A SMC2 SMC4 SMG1 SMS SNRNP200 SNRPF SPAG9 SPR SRC SRPRA SRRT SRSF2 SSR1 STK10 STK11 STK16 STK17A STK17B STK24 STK26 STK3 STK33 STK38 STK38L STK4 STRADA SUCLA2 SUMO2 SYK TANK TAOK1 TAOK2 TAOK3 TAP1 TBK1 TBKBP1 TBL2 TEC TESK1 TESK2 TEX264 TGFBR1 TGFBR2 THRAP3 TMEM33 TMEM94 TNIK TNK1 TNK2 TOP2A TOP2B TP53RK TPRKB TRAF2 TRAF7 TRRAP TTK TTN TUBB6 TUFM TXN TYK2 UBA1 UBAP2L UBASH3B UBE3C UGGT1 ULK1 ULK3 ULK4 UNC119 UVRAG VDAC1 VDAC3 WEE1 YARS1 YES1 YTHDF2 YWHAB YWHAE YWHAG YWHAH YWHAQ YWHAZ
Column: 41589_2023_1459_MOESM3_ESM.xlsx-Target_annotation-Gene

Genes (307): AAK1 ABCD3 ABL1 ABL2 ACAD11 ACAD8 ACLY ACOX1 ACOX3 ACVR1 ACVR1B ACVR2B ACVRL1 ADCK1 ADCK5 ADK AGK AGPS AIFM1 AKT1 AKT2 AKT3 AP1G1 ARAF ATM ATR AURKA AURKB AXL BCR BMP2K BMPR1A BMPR1B BMPR2 BRAF BTK BUB1 CAMK2B CAMK2D CAMK2G CAMK4 CAMKK2 CDC42 CDC42BPA CDC42BPB CDC42BPG CDC7 CDK1 CDK10 CDK12 CDK13 CDK16 CDK17 CDK2 CDK4 CDK5 CDK6 CDK7 CDK9 CDKL5 CHEK1 CILK1 CIT CLK1 CLK2 CLK3 CLK4 COQ8A COX5A CSK CSNK1A1 CSNK1D CSNK1E CSNK1G1 CSNK1G3 CSNK2A2 DAPK3 DCK DCTPP1 DDR1 DDR2 DHCR24 DYNC1LI1 DYRK1A EGFR EIF2AK1 EIF5B EPHA1 EPHA2 EPHA4 EPHA5 EPHA7 EPHB1 EPHB2 EPHB3 EPHB4 EPHB6 ERBB3 ERCC2 ERN1 ERN2 FECH FER FES FGFR1 FLT3 FLT4 FN3K FN3KRP FRK FYN GAK GALK1 GRAMD1A GRK2 GRK6 GSK3A GSK3B GTPBP4 HCK HMOX2 HSP90AA1 HSP90B1 HSPE1 IARS1 IGF1R IKBKE ILK INSR IRAK1 IRAK3 IRAK4 JAK1 JAK2 LATS1 LCK LIMK1 LIMK2 LYN MAP2K1 MAP2K2 MAP2K3 MAP2K4 MAP2K5 MAP2K6 MAP3K1 MAP3K11 MAP3K12 MAP3K2 MAP3K20 MAP3K3 MAP3K4 MAP3K5 MAP3K6 MAP4K1 MAP4K2 MAP4K3 MAP4K4 MAP4K5 MAPK1 MAPK10 MAPK11 MAPK14 MAPK3 MAPK6 MAPK7 MAPK8 MAPK9 MAPKAPK2 MARK2 MARK3 MARK4 MCM5 MDN1 MELK MERTK MET MST1R MTHFD1 MTOR MTREX MYLK3 NEK1 NEK2 NEK3 NEK9 NLK NNT NQO1 NQO2 NTRK1 NUAK1 NUAK2 NUCLEOLIN OPA1 PAICS PAK4 PAK6 PBK PDGFRB PDXK PFKP PGK1 PHKG2 PI4KA PI4KB PIK3C2A PIK3C2B PIK3C3 PIK3CA PIK3CB PIK3CD PIK3CG PIM1 PIM2 PIM3 PIP4K2C PKM PKMYT1 PKN1 PKN2 PKN3 PLK1 PLK4 PRKAA1 PRKAA2 PRKACA PRKACB PRKACG PRKAG1 PRKAG2 PRKCA PRKCB PRKCD PRKCI PRKCQ PRKCZ PRKD1 PRKD2 PRKD3 PRKDC PRKG1 PRKX PSMC3 PSMC4 PTK2 PTK2B PTK6 PYGL RAB14 RAB5C RABL3 RAF1 RAN RET RIOK2 RIPK2 RIPK3 ROCK1 ROCK2 RPS6KA1 RPS6KA3 RPS6KA4 RPS6KA5 RPS6KA6 RPS6KB1 SIK2 SIK3 SLC25A5 SLK SMC2 SMC4 SMG1 SNRNP200 SPR SRC SRRT STK10 STK11 STK16 STK26 STK3 STK4 STRADA SYK TAOK1 TAOK2 TAOK3 TBK1 TEC TESK1 TESK2 TGFBR1 TGFBR2 TNIK TNK1 TNK2 TOP2B TP53RK TTK TTN TUBB6 ULK1 ULK3 VDAC3 WEE1 YES1
Column: 41589_2023_1459_MOESM3_ESM.xlsx-Kinobeads_Drugmatrix_-_all-Gene_Name

Genes (268): AAK1 ABL1 ABL2 ACAD11 ACOX1 ACOX3 ACVR1 ACVR1B ACVR2B ADCK1 ADK AGK AIFM1 AKT1 AKT2 AKT3 AP1G1 ARAF ATM ATR AURKA AURKB AXL BCR BMP2K BMPR1A BMPR1B BMPR2 BRAF BTK BUB1 CAMK2B CAMK2D CAMK2G CAMK4 CAMKK2 CDC42 CDC42BPA CDC42BPB CDC42BPG CDC7 CDK1 CDK10 CDK12 CDK16 CDK17 CDK2 CDK4 CDK5 CDK6 CDK7 CDK9 CDKL5 CHEK1 CILK1 CIT CLK1 CLK2 CLK3 CLK4 COQ8A COX5A CSK CSNK1A1 CSNK1D CSNK1E CSNK1G1 CSNK1G3 CSNK2A2 DAPK3 DCK DDR1 DDR2 DYRK1A EGFR EIF2AK1 EPHA1 EPHA2 EPHA4 EPHA5 EPHB1 EPHB2 EPHB3 EPHB4 EPHB6 ERBB3 ERCC2 ERN1 ERN2 FECH FER FES FGFR1 FLT3 FLT4 FN3KRP FRK FYN GAK GALK1 GRK2 GRK6 GSK3A GSK3B HCK HSP90AA1 HSP90B1 HSPE1 IGF1R IKBKE ILK INSR IRAK1 IRAK3 IRAK4 JAK1 JAK2 LATS1 LCK LIMK1 LIMK2 LYN MAP2K1 MAP2K2 MAP2K4 MAP2K5 MAP2K6 MAP3K1 MAP3K11 MAP3K12 MAP3K2 MAP3K20 MAP3K4 MAP3K6 MAP4K1 MAP4K2 MAP4K3 MAP4K5 MAPK1 MAPK10 MAPK11 MAPK14 MAPK3 MAPK7 MAPK8 MAPK9 MAPKAPK2 MARK2 MARK3 MARK4 MDN1 MELK MERTK MET MST1R MTHFD1 MTOR MYLK3 NEK1 NEK2 NEK3 NEK9 NLK NNT NQO1 NQO2 NTRK1 NUAK1 NUAK2 OPA1 PAK4 PAK6 PDGFRB PDXK PGK1 PHKG2 PI4KA PI4KB PIK3C2A PIK3C2B PIK3C3 PIK3CA PIK3CB PIK3CD PIK3CG PIM1 PIM2 PIM3 PIP4K2C PKM PKMYT1 PKN1 PKN2 PKN3 PLK1 PLK4 PRKAA1 PRKAA2 PRKACA PRKACB PRKACG PRKAG1 PRKAG2 PRKCA PRKCB PRKCD PRKCI PRKCQ PRKCZ PRKD1 PRKD2 PRKD3 PRKDC PRKG1 PRKX PSMC3 PTK2 PTK2B PTK6 PYGL RAB14 RAB5C RET RIOK2 RIPK2 RIPK3 ROCK1 ROCK2 RPS6KA1 RPS6KA3 RPS6KA4 RPS6KA5 RPS6KA6 RPS6KB1 SIK2 SIK3 SLK SMC4 SMG1 SPR SRC STK10 STK11 STK16 STK26 STK3 STK4 SYK TAOK1 TAOK2 TAOK3 TBK1 TEC TESK1 TESK2 TGFBR1 TGFBR2 TNIK TNK1 TNK2 TP53RK TTK TTN ULK1 ULK3 VDAC3 WEE1 YES1
Column: 41589_2023_1459_MOESM3_ESM.xlsx-Kinobeads_Drugmatrix_-nanomolar-Gene_Name

Genes (176): AAK1 ABL1 ABL2 ACAD11 ACOX1 ACVR1 ACVR1B ADCK1 ADCK5 AKT1 AKT2 AKT3 AURKA AURKB AXL BCR BMP2K BMPR1B BTK BUB1 CAMK2B CAMK2D CAMK2G CAMKK2 CDC42 CDC7 CDK2 CDK4 CDK5 CDK6 CDK7 CDKL5 CHEK1 CLK1 CLK4 COQ8A CSK CSNK1G3 CSNK2A2 DAPK3 DYRK1A EPHA1 EPHA2 EPHA4 EPHA5 EPHA7 EPHB1 EPHB2 EPHB3 EPHB4 ERCC2 ERN1 ERN2 FER FES FGFR1 FLT3 FLT4 FRK FYN GAK GRK6 GSK3A GSK3B HCK HSP90B1 IKBKE IRAK3 IRAK4 JAK1 JAK2 LATS1 LCK LIMK1 LYN MAP2K1 MAP2K2 MAP2K3 MAP2K5 MAP2K6 MAP3K11 MAP3K2 MAP3K5 MAP3K6 MAP4K1 MAP4K2 MAP4K3 MAP4K4 MAP4K5 MAPK10 MAPK14 MAPK8 MAPK9 MARK2 MARK3 MARK4 MDN1 MELK MERTK MET MTOR MYLK3 NLK NQO1 NTRK1 NUAK1 NUAK2 PAK4 PAK6 PBK PDGFRB PDXK PHKG2 PIK3C3 PIK3CA PIK3CD PIK3CG PIM1 PIM2 PIM3 PIP4K2C PKN1 PKN2 PKN3 PLK4 PRKAA1 PRKAA2 PRKACA PRKACB PRKACG PRKAG1 PRKAG2 PRKAR2A PRKCA PRKCD PRKCQ PRKD1 PRKD2 PRKD3 PRKDC PRKX PTK2 PTK2B PTK6 RET RIPK2 RPS6KA1 RPS6KA3 RPS6KA4 RPS6KA6 RPS6KB1 SIK2 SIK3 SLK SNRNP200 SRC STK10 STK16 STK26 STK3 STK4 SYK TAOK1 TBK1 TEC TESK1 TGFBR1 TGFBR2 TNIK TNK1 TNK2 TTK TTN ULK1 ULK3 YES1
Column: 41589_2023_1459_MOESM3_ESM.xlsx-Lestaurtinib_Drugmatrix-Gene_Name

Genes (26): CIT CSNK1D CSNK1E GSK3A GSK3B LATS1 MAPK14 MAPKAPK2 MOB1A PAK4 PKN1 PKN2 PKN3 PRKACA PRKACB PRKACG PRKCA PRKCB PRKCD PRKCQ PRKX RIPK2 RIPK3 SPR SYK TGFBR2
Column: 41589_2023_1459_MOESM3_ESM.xlsx-Kinobeads_-_eight_dose-Gene_Name

Genes (43): AAK1 ADCK1 AURKA AURKB BCR BMP2K BMPR2 CCNH CHEK1 CSNK2A2 CSNK2B EIF3J EPHA1 EPHA7 FER FLT3 FLT4 INCENP IRAK3 IRAK4 MAP3K11 MAP4K2 MARK2 MARK3 MARK4 NEK1 NQO2 NUAK1 PAK4 PHKG2 PLK4 PRKD2 PRKD3 RET SIK2 SLK STK10 STK11 STK26 STK3 STK4 SYK TGFBR2
Column: 41589_2023_1459_MOESM3_ESM.xlsx-SYK_inhibitors-Gene_Name

Genes (309): AAK1 ABCD3 ABL1 ABL2 ACAD11 ACAD8 ACLY ACOX1 ACOX3 ACVR1 ACVR1B ACVR2B ACVRL1 ADCK1 ADCK5 ADK AGK AGPS AIFM1 AKT1 AKT2 AKT3 AP1G1 ARAF ATM ATR AURKA AURKB AXL BCR BMP2K BMPR1A BMPR1B BMPR2 BRAF BTK BUB1 CAMK2B CAMK2D CAMK2G CAMK4 CAMKK2 CDC42 CDC42BPA CDC42BPB CDC42BPG CDC7 CDK1 CDK10 CDK12 CDK13 CDK16 CDK17 CDK2 CDK4 CDK5 CDK6 CDK7 CDK9 CDKL5 CHEK1 CILK1 CIT CLK1 CLK2 CLK3 CLK4 COQ8A COX5A CSK CSNK1A1 CSNK1D CSNK1E CSNK1G1 CSNK1G3 CSNK2A2 DAPK3 DCK DCTPP1 DDR1 DDR2 DHCR24 DNAJA1 DYNC1LI1 DYRK1A EGFR EIF2AK1 EIF5B EPHA1 EPHA2 EPHA4 EPHA5 EPHA7 EPHB1 EPHB2 EPHB3 EPHB4 EPHB6 ERBB3 ERCC2 ERN1 ERN2 FECH FER FES FGFR1 FLT3 FLT4 FN3K FN3KRP FRK FYN GAK GALK1 GRAMD1A GRK2 GRK6 GSK3A GSK3B GTPBP4 HCK HMOX2 HSP90AA1 HSP90B1 HSPE1 IARS1 IGF1R IKBKE ILK INSR IRAK1 IRAK3 IRAK4 JAK1 JAK2 LATS1 LCK LIMK1 LIMK2 LYN MAP2K1 MAP2K2 MAP2K3 MAP2K4 MAP2K5 MAP2K6 MAP3K1 MAP3K11 MAP3K12 MAP3K2 MAP3K20 MAP3K3 MAP3K4 MAP3K5 MAP3K6 MAP4K1 MAP4K2 MAP4K3 MAP4K4 MAP4K5 MAPK1 MAPK10 MAPK11 MAPK14 MAPK3 MAPK6 MAPK7 MAPK8 MAPK9 MAPKAPK2 MARK2 MARK3 MARK4 MCM5 MDN1 MELK MERTK MET MST1R MTHFD1 MTOR MTREX MYLK3 NAT10 NEK1 NEK2 NEK3 NEK9 NLK NNT NQO1 NQO2 NTRK1 NUAK1 NUAK2 NUCLEOLIN OPA1 PAICS PAK4 PAK6 PBK PDGFRB PDXK PFKP PGK1 PHKG2 PI4KA PI4KB PIK3C2A PIK3C2B PIK3C3 PIK3CA PIK3CB PIK3CD PIK3CG PIM1 PIM2 PIM3 PIP4K2C PKM PKMYT1 PKN1 PKN2 PKN3 PLK1 PLK4 PRKAA1 PRKAA2 PRKACA PRKACB PRKACG PRKAG1 PRKAG2 PRKCA PRKCB PRKCD PRKCI PRKCQ PRKCZ PRKD1 PRKD2 PRKD3 PRKDC PRKG1 PRKX PSMC3 PSMC4 PTK2 PTK2B PTK6 PYGL RAB14 RAB5C RABL3 RAF1 RAN RET RIOK2 RIPK2 RIPK3 ROCK1 ROCK2 RPS6KA1 RPS6KA3 RPS6KA4 RPS6KA5 RPS6KA6 RPS6KB1 SIK2 SIK3 SLC25A5 SLK SMC2 SMC4 SMG1 SNRNP200 SPR SRC SRRT STK10 STK11 STK16 STK26 STK3 STK4 STRADA SYK TAOK1 TAOK2 TAOK3 TBK1 TEC TESK1 TESK2 TGFBR1 TGFBR2 TNIK TNK1 TNK2 TOP2B TP53RK TTK TTN TUBB6 ULK1 ULK3 VDAC3 WEE1 YES1
Column: 41589_2023_1459_MOESM4_ESM.xlsx-CATDS_target-Gene_name

Genes (273): AAK1 ABL1 ABL2 ACAD11 ACOX1 ACOX3 ACVR1 ACVR1B ACVR2B ADCK1 ADK AGK AIFM1 AKT1 AKT2 AKT3 AP1G1 ARAF ATM ATR AURKA AURKB AXL BCR BMP2K BMPR1A BMPR1B BMPR2 BRAF BTK BUB1 CAMK2B CAMK2D CAMK2G CAMK4 CAMKK2 CDC42 CDC42BPA CDC42BPB CDC42BPG CDC7 CDK1 CDK10 CDK12 CDK16 CDK17 CDK2 CDK4 CDK5 CDK6 CDK7 CDK9 CDKL5 CHEK1 CILK1 CIT CLK1 CLK2 CLK3 CLK4 COQ8A COX5A CSK CSNK1A1 CSNK1D CSNK1E CSNK1G1 CSNK1G3 CSNK2A2 DAPK3 DCK DDR1 DDR2 DNAJA1 DYRK1A EGFR EIF2AK1 EPHA1 EPHA2 EPHA4 EPHA5 EPHA7 EPHB1 EPHB2 EPHB3 EPHB4 EPHB6 ERBB3 ERCC2 ERN1 ERN2 FECH FER FES FGFR1 FLAD1 FLT3 FLT4 FN3KRP FRK FYN GAK GALK1 GRK2 GRK6 GSK3A GSK3B HCK HSP90AA1 HSP90B1 HSPE1 IGF1R IKBKE ILK INSR IRAK1 IRAK3 IRAK4 JAK1 JAK2 LATS1 LCK LIMK1 LIMK2 LYN MAP2K1 MAP2K2 MAP2K4 MAP2K5 MAP2K6 MAP3K1 MAP3K11 MAP3K12 MAP3K2 MAP3K20 MAP3K3 MAP3K4 MAP3K6 MAP4K1 MAP4K2 MAP4K3 MAP4K5 MAPK1 MAPK10 MAPK11 MAPK14 MAPK3 MAPK7 MAPK8 MAPK9 MAPKAPK2 MARK2 MARK3 MARK4 MDN1 MELK MERTK MET MST1R MTHFD1 MTOR MYLK3 NAT10 NEK1 NEK2 NEK3 NEK9 NLK NNT NQO1 NQO2 NTRK1 NUAK1 NUAK2 OPA1 PAK4 PAK6 PDGFRB PDXK PGK1 PHKG2 PI4KA PI4KB PIK3C2A PIK3C2B PIK3C3 PIK3CA PIK3CB PIK3CD PIK3CG PIM1 PIM2 PIM3 PIP4K2C PKM PKMYT1 PKN1 PKN2 PKN3 PLK1 PLK4 PRKAA1 PRKAA2 PRKACA PRKACB PRKACG PRKAG1 PRKAG2 PRKCA PRKCB PRKCD PRKCI PRKCQ PRKCZ PRKD1 PRKD2 PRKD3 PRKDC PRKG1 PRKX PSMC3 PTK2 PTK2B PTK6 PYGL RAB14 RAB5C RET RIOK2 RIPK2 RIPK3 ROCK1 ROCK2 RPS6KA1 RPS6KA3 RPS6KA4 RPS6KA5 RPS6KA6 RPS6KB1 SIK2 SIK3 SLK SMC4 SMG1 SRC STK10 STK11 STK16 STK26 STK3 STK4 SYK TAOK1 TAOK2 TAOK3 TBK1 TEC TESK1 TESK2 TGFBR1 TGFBR2 TNIK TNK1 TNK2 TOP1 TP53RK TTK TTN ULK1 ULK3 VDAC3 WEE1 YES1
Column: 41589_2023_1459_MOESM4_ESM.xlsx-CATDS_matrix_2-Gene_Name

Genes (39): BLK CIT CLK1 CLK2 CSNK2A1 CSNK2A2 DDR1 DDR2 DYRK1A DYRK1B EPHB1 FLT3 HIPK1 INSRR KIT LCK MAP2K5 MAP3K10 MAP3K11 MAP3K4 MAP3K9 MERTK NEK11 NEK2 NEK3 NEK5 NEK6 NEK7 NEK9 PAK3 PIP4K2C PIP5K1C SLK SRC STK16 SYK TBK1 ULK2 WEE2
Column: 41589_2023_1459_MOESM5_ESM.xlsx-KINOMEscan-GeneName

Paper: PMC11062922
